Paper: PMC13538856
Source: Rummagene, which extracts columns of genes from supplementary tables. Genes are given as human symbols even where the study used another organism, and not in the table's order.

Column: Table_1.XLSX-Table_S16-Signature; Table_1.XLSX-Table_S16-Decoded_Genetic_Element
Genes (219): ABI3 ACLY ACOT7 ACSL5 AEN AJAP1 AKR1C1 ALOX12 AOC3 APOC1 APOE ARHGEF2 ARID1A ATF5 ATOH1 ATP1A1 ATR AURKC AXL BAG6 BUB1 C19orf33 C1QBP C1QTNF4 CD14 CD276 CD4 CDC14A CDK6 CHAC1 CHEK1 CHEK2 CLEC9A CNR2 COX5A CP CTNNB1 CTTN CX3CL1 CYBB CYP2E1 DAPK2 DCSTAMP DLG1 DNMT1 DOCK2 EDNRA EEF1A1 EMILIN1 ENO1 EPHA8 ERGIC2 F2 F2RL1 F8 FBXL16 FBXO2 FGF21 FLG FNDC5 FOXA2 FOXC1 FOXO1 FSCN1 GABPB1 GIGYF1 GLRX2 GLUD1 GPR87 GRAMD1A GRB7 GRIN2B GSDMA HECTD3 HEPN1 HGS HIF1A HK2 HMGCL HMMR HMOX1 HOXC13 HSF4 HSPD1 IFI6 IKBKB IL12B IL17C IL17RA IL1R1 IL23A IL2RB IL33 IRF9 ISG15 JAK3 KCNA5 KIT KLK1 KMT2A LAP3 LETM1 LMTK3 LONP1 LOXL2 MAP3K7 MAP4K4 MAPK15 MAPK9 MBOAT7 MCAM MCM3AP MEGF11 MEGF6 MFAP2 MFF MFN2 MIB2 MKI67 MLST8 MNX1 MORC2 MUL1 NACA NELFE NF1 NFIB NFIX NIPBL NLK NR0B2 NR1H2 NR3C1 NSMAF NUCB2 ONECUT1 ORM2 OSBPL8 PAX8 PBK PCSK9 PDIA3 PELP1 PER3 PGF PHGDH PIK3CD PLA2G5 PLA2G6 PLAUR PLIN2 PML PNKP POU2F3 PPM1B PPP1R15A PRKAG1 PRKCB PROK1 PSAT1 PSME2 PTRH2 RAB11A RAD51C RASIP1 RBL1 RGS3 RPL11 RPL8 RPS24 RXRG SAFB SAMD4A SATB1 SDHB SELP SERPINF1 SETD4 SFPQ SH3GLB1 SLC22A2 SLC29A1 SLC9A1 SMPD1 SON SPAG5 SREBF1 SRMS STK11 SUN1 TAOK2 TAOK3 TERF2 TET1 TFRC TGFBR3 TIMM50 TNC TNFRSF10D TNFRSF14 TNFRSF18 TNFRSF1B TP73 TPR TRADD TRIM25 TRIM27 TRIM36 TRPM4 TSPAN2 ULK3 USP35 UTS2 VAMP3 VASH1 VIL1 VTCN1 WASL WDR41

Column: Table_1.XLSX-Table_S17-Signature; Table_1.XLSX-Table_S17-Decoded_Genetic_Element
Genes (672): ABCA1 ABCC5 ACE ADAMTS13 ADORA3 AFAP1L1 AFF3 AGFG1 AHCY AHI1 AIFM1 AJAP1 AK5 AKAP1 AKAP12 AKAP8 AKT1S1 ALB ALDH1A1 ALOX5 AMBP ANGPT2 ANGPTL2 ANXA1 ANXA3 APEX1 APLNR APOE APOL1 AQP3 ARAP1 ARC ARHGAP26 ARHGDIA ARID1A ARL11 ARPC1A ARRB2 ARRDC3 ASAP1 ASPN ASS1 ATAD5 ATF4 ATG10 ATG12 ATG5 ATL1 ATP13A2 ATP1A1 ATR AURKB AURKC AXL AZGP1 BAX BAZ1A BCAR3 BCL2L14 BGN BICC1 BMP2 BPI BRCA2 BRD4 BTBD7 BUB1 C1QTNF1 C5 CA1 CAAP1 CACNA2D3 CACTIN CAMK2A CANT1 CARD11 CARD14 CARD9 CASP14 CASP3 CASP8AP2 CASP9 CASZ1 CBX2 CCAR2 CCDC80 CCL18 CCNB1 CCND2 CCNL2 CCR6 CCR7 CD14 CD2 CD226 CD5L CD7 CDC25C CDC37 CDC7 CDK1 CDK7 CDKN2A CDKN2B CDX2 CEBPA CELSR1 CENPF CFB CHAC1 CHEK1 CISD1 CISH CITED2 CKS2 CLTC CNR2 COBLL1 COL11A1 COL18A1 COL3A1 COX7A1 CREBRF CRHBP CRTC1 CRYAB CSE1L CSF1 CSF2 CTH CTNNAL1 CTNNB1 CTNNBIP1 CTSV CTTN CXCL1 CXCL14 CXCL17 CXCL2 CXCL5 CXCL6 CYFIP1 CYP11A1 CYP17A1 CYP3A4 CYP4Z1 DAB2 DAB2IP DCBLD2 DCC DDAH2 DDIT4 DDR2 DDX39B DDX41 DDX53 DEFA5 DEPDC1 DHFR DIABLO DIAPH1 DIRAS3 DKK2 DLX6 DMD DNASE1L3 DNM1 DNMT1 DOCK2 DOK1 DSG2 DUOX2 DVL1 E2F1 E2F2 E2F3 E2F7 E4F1 EDIL3 EEF1A1 EEF2 EGFL7 EIF2AK4 ELANE ELF3 ENDOG ENG ENO1 ENPP1 EPAS1 EPC1 EPHA1 EPHA8 EPHB2 EPHB4 ERBB2 ERBB4 ERN1 ESR1 EZR F2RL1 F3 FABP6 FABP7 FAM120A FAM13A FASN FAT1 FBXO5 FCGBP FCN3 FER FERMT2 FHIT FLG FLNB FLNC FLOT1 FN1 FNDC5 FNIP2 FOLR1 FOXA1 FOXD1 FOXE1 FOXO3 FOXP1 FOXQ1 FPR2 FSCN1 FURIN FXN FXR1 FZD5 GABARAP GADD45A GADD45G GATA4 GBP1 GBP2 GBP5 GCH1 GDF2 GH1 GJA1 GJA5 GJB5 GLB1 GLI1 GLRX GLS2 GP1BA GPER1 GPS2 GRIN2B GSK3A HAX1 HDAC1 HDAC2 HDGF HDLBP HEBP2 HERC1 HGF HGS HIF1A HMCN1 HMGCL HMGCS2 HMMR HOXC10 HSF4 HSPA1A HSPA4 HSPA5 HSPA9 HSPD1 HTR1B HTT ID1 IDH1 IFI6 IFNA1 IFNA10 IFNA5 IFNB1 IFNL3 IGF2BP1 IGFBP4 IKZF1 IL17RA IL33 IL4 IMPDH2 ING2 IPMK IRF4 IRF8 IRF9 IRS1 IRX1 ISG20 ISL1 ISYNA1 ITGA1 ITGA2 ITGA8 ITGAL ITGB3 ITK ITPR1 JUN KCNK3 KCNK5 KCTD8 KDM4A KIF23 KIF2C KLB KLF4 KLF9 KLK1 KLK10 KNTC1 KPNB1 KRT10 L1TD1 LACTB LAMA3 LAMC2 LAMC3 LAMP1 LAMP3 LAMTOR5 LATS1 LETM1 LGALS4 LIFR LILRA5 LLGL2 LMNB1 LPA LPAR3 LRIG1 LRR1 LRRK2 LTBP2 MACF1 MAGI1 MAL2 MAP2K4 MAP3K3 MAP3K5 MAP3K6 MAP3K7 MAPK10 MAPK3 MAPT MBL2 MCOLN1 MCUR1 MEF2B MEF2C MET MEX3A MFN2 MIB2 MIEF1 MIIP MKNK1 MPP3 MRPL41 MTOR MTUS2 MUC16 MUC4 MYBBP1A MYBL2 MYH11 MZB1 NAIP NCF1 NDUFA13 NDUFA8 NEDD4 NEDD4L NEK4 NEK6 NFATC1 NFE2L1 NFIB NFKB1 NFKBIA NFYA NHLRC1 NINJ1 NLK NLRP12 NLRP3 NLRP4 NLRP7 NME2 NME5 NOD1 NOS2 NOTCH1 NOX4 NOXA1 NPM1 NPPA NPRL2 NRAS NRP1 NSMAF NT5DC2 NTRK1 NTRK2 NUMA1 OBSCN OCLN OLFM3 OSCP1 OSM OTX1 PACRG PAEP PAK4 PARP1 PAWR PAX9 PBK PCSK9 PDE10A PDGFB PDHB PDZK1IP1 PELP1 PER1 PF4 PFN1 PGR PHACTR1 PHLPP2 PIF1 PIK3CA PIK3CD PIK3CG PIK3R1 PIK3R3 PIK3R5 PINK1 PITPNC1 PKD2 PLA2G5 PLAUR PLK1 PLK4 POLA2 POLE2 POSTN PPAN PPARGC1A PPID PPP2CA PRDM1 PRDM5 PRDX1 PRKAA1 PRKAA2 PRKCA PRKCB PRKCG PRKCH PRKCQ PRKD1 PRKN PROX1 PRPF19 PRPF8 PRR11 PRRX2 PSMA3 PSMA5 PSMA6 PTGS2 PTK7 PTPRJ PTX3 QSOX1 RAD21 RAD23B RAD51C RAP1GAP RARB RASA1 RB1 RBM15 RELA RHBDF2 RHEB RIPK3 RLN2 ROCK1 ROS1 RPA2 RPTOR RTKN2 RXRA RYBP SAMD9 SAPCD2 SATB1 SCARA5 SEC23A SELP SEMA7A SERINC3 SERPINE1 SESN2 SESN3 SFN SFPQ SGK1 SHBG SHC1 SHQ1 SIGLEC8 SIX1 SLC16A4 SLC1A5 SLC22A2 SLC22A5 SLC27A1 SLC27A4 SLC2A1 SLC2A12 SLC2A2 SLC2A8 SLC30A7 SLC39A7 SLC3A2 SLC4A2 SLC6A14 SLIT2 SLTM SMARCA4 SMURF2 SMYD3 SNAI2 SOCS3 SORBS2 SOX8 SOX9 SPAG5 SPECC1 SPHK1 SPINT2 SPOCK1 SPON2 SRA1 SRSF10 ST6GAL1 STC2 SUMO2 SUV39H1 TAB2 TACC3 TACSTD2 TAOK3 TARDBP TCF3 TDP2 TEC TGFA TGFB1 TGFBI TGFBR1 TGFBR3 THBS1 THBS2 TICRR TIMD4 TIMP2 TLE1 TLK2 TLR1 TLR3 TLR4 TLR9 TMEM14A TNC TNFAIP3 TNFRSF11B TNFRSF14 TNFRSF25 TNFRSF9 TNFSF13 TNFSF15 TNFSF8 TONSL TOP2A TOP2B TP63 TP73 TPR TRAF3IP2 TREM1 TREM2 TREX1 TRIM11 TRIM25 TRIM27 TRIM31 TRIM32 TRIM37 TRIM38 TRIM45 TRIM6 TRIM7 TRIM9 TRPC1 TRPM8 TRPS1 TRPV4 TSC1 TSC2 TSLP TUBB4B TXN TYRO3 UBA2 UBA6 UBD UBE2K UCHL1 UCHL5 UFL1 ULBP1 ULK3 UNC13D UNC5A URI1 USF2 USP10 USP13 USP20 USP3 USP4 USP49 USP5 VAMP3 VASH1 VCAM1 VCAN VDAC1 VWF WASF3 WDR41 WDR5 WNK2 WTAP XIAP XPA XRCC4 YBX1 YTHDF1 YWHAZ ZFP36L1 ZKSCAN3 ZMAT3 ZMPSTE24 ZNF554

Column: Table_1.XLSX-Table_S18-Signature; Table_1.XLSX-Table_S18-Decoded_Genetic_Element
Genes (838): A2M ABCA1 ABI3 ABI3BP ACE ACLY ACOT7 ACSL5 ADAM10 ADAMTS13 ADAR ADORA3 AEN AFAP1L1 AFF3 AGFG1 AHCY AHI1 AIFM1 AIM2 AJAP1 AK5 AKAP1 AKAP12 AKAP8 AKR1C1 AKT1S1 ALB ALDH1A1 ALOX12 ALOX5 AMBP ANGPT2 ANGPTL2 ANKRD1 ANXA1 ANXA3 AOC3 APEX1 APLN APLNR APOC1 APOE APOL1 AQP3 ARAP1 ARC ARHGAP26 ARHGDIB ARHGEF2 ARID1A ARL11 ARPC1A ARRB2 ARRDC3 ASPN ASS1 ATAD5 ATF4 ATF5 ATG10 ATG12 ATL1 ATOH1 ATP13A2 ATP1A1 ATR AURKA AURKB AURKC AXL AZGP1 BAG6 BAX BAZ1A BCAR3 BCL2L14 BGN BICC1 BIRC5 BMP2 BPI BRCA1 BRCA2 BTBD7 BUB1 C19orf33 C1QBP C1QL4 C1QTNF1 C1QTNF4 C5 C7 CA1 CACNA2D3 CACTIN CAMK2A CANT1 CARD11 CARD9 CASP14 CASP3 CASP9 CAV1 CCAR2 CCDC80 CCL18 CCL19 CCNA2 CCNB1 CCNL2 CCR7 CD14 CD2 CD226 CD276 CD4 CD40LG CDC14A CDC25A CDC37 CDC7 CDK1 CDK6 CDK7 CDKN2A CDKN2B CDX2 CEBPA CEBPB CEBPD CELF2 CELSR1 CENPF CFB CHAC1 CHEK1 CHEK2 CHMP4C CISD1 CITED2 CKS2 CLEC9A CLTC CMA1 CNR2 COBLL1 COL11A1 COL3A1 COX5A COX7A1 CP CREBRF CRHBP CRYAB CSE1L CSF2 CTNNAL1 CTNNB1 CTNNBIP1 CTSK CTSV CTTN CX3CL1 CX3CR1 CXCL1 CXCL14 CXCL17 CXCL5 CXCL6 CYBB CYFIP1 CYP11A1 CYP2E1 CYP4Z1 DAB2 DAB2IP DAP3 DAPK2 DCBLD2 DCC DCSTAMP DDR2 DDX53 DEPDC1 DHFR DHX9 DIABLO DIAPH1 DIRAS3 DKK2 DLG1 DMBT1 DMD DNASE1L3 DNM1 DNMT1 DOCK2 DOK1 DSG2 DUOX2 DVL1 E2F1 E2F2 E2F7 E4F1 EDA2R EDNRA EEF1A1 EEF1E1 EEF2 EEF2K EGFL7 EHF EHMT2 EIF2AK4 ELF3 EMILIN1 ENDOG ENG ENO1 EPAS1 EPC1 EPHA1 EPHA8 EPHB2 EPHB4 ERBB2 ERBB4 ERGIC2 ERN1 ESR2 ETS1 EZH2 EZR F2 F2RL1 F3 F8 FABP6 FABP7 FAM120A FAM13A FAS FASN FAT1 FBXL16 FBXO2 FCGBP FCN3 FERMT2 FGF21 FHIT FLG FLNB FLOT1 FLT3 FN1 FNDC5 FNIP2 FOLR1 FOXA1 FOXA2 FOXC1 FOXD1 FOXE1 FOXM1 FOXO1 FOXO3 FOXP1 FPR2 FSCN1 FXN FZD5 G0S2 GABARAP GABPB1 GADD45G GATA3 GBP1 GBP2 GBP5 GCH1 GDF15 GDF2 GFRA1 GH1 GHRL GIGYF1 GJA1 GJB5 GLI1 GLRX2 GLS2 GLUD1 GNB5 GP1BA GPER1 GPR87 GPX4 GRAMD1A GRB7 GSDMA GSDMC GSK3A HAS2 HAS3 HAVCR2 HBEGF HCAR1 HDAC1 HDAC2 HDGF HDLBP HEBP2 HECTD3 HEPN1 HERC1 HGF HGS HIF1A HIPK1 HK2 HLA-C HMGB1 HMGCL HMGCS2 HMMR HMOX1 HNF4A HOXC10 HOXC13 HSF4 HSPA1A HSPA4 HSPA5 HSPA9 HSPB8 HSPD1 HTR2B HTRA1 IDH1 IFI6 IFNA1 IFNA10 IFNB1 IFNG IFNL3 IGF2BP1 IGFBP4 IKBKB IKZF1 IL12B IL17RA IL1R1 IL23A IL33 IL4 IMPDH2 ING2 INHBB IPMK IRF8 IRF9 IRS1 ISG15 ISG20 ISYNA1 ITGA1 ITGA2 ITGA4 ITGA5 ITGAL ITGB3 ITK JUND KAT5 KAT6A KCNA5 KCNK5 KDM4A KEAP1 KIF23 KIF2C KIT KLB KLF4 KLF9 KLK1 KLK10 KMT2A KNTC1 KPNB1 KRT10 L1TD1 LACTB LAMA3 LAMB3 LAMC2 LAMC3 LAMP1 LAMP3 LAMTOR5 LAP3 LATS1 LETM1 LGALS1 LGALS4 LILRA4 LILRA5 LLGL2 LMTK3 LONP1 LOXL2 LPA LPAR2 LPAR3 LRIG1 LRR1 LRRK2 LTB LTB4R2 LUM MACF1 MAGI1 MAL2 MAP2K4 MAP2K7 MAP3K3 MAP3K5 MAP3K6 MAP3K7 MAP4K4 MAPK11 MAPK14 MAPK15 MAPK3 MAPK9 MASTL MBOAT7 MCAM MCM3AP MCOLN1 MEF2B MEF2C MEGF11 MEGF6 MET MFAP2 MFF MFN2 MIB2 MIEF1 MIIP MKI67 MKNK1 MKNK2 MLST8 MMP1 MNX1 MORC2 MPP3 MRPL41 MTOR MTUS2 MUL1 MYBBP1A MYBL2 MYOG MZB1 NACA NAIP NCF1 NDUFA8 NEDD4 NEDD4L NEK4 NEK6 NELFE NF1 NFATC1 NFE2L1 NFIB NFIX NFKB1 NFKBIA NFYA NGF NINJ1 NIPBL NLK NLRP1 NLRP12 NLRP4 NLRP7 NME2 NME5 NOD1 NOTCH1 NOX4 NOXA1 NPM1 NPPA NPRL2 NR0B2 NR1H2 NR1H4 NR3C1 NRAS NRP1 NSMAF NTF3 NTRK1 NTRK2 NUCB2 NUMA1 OBSCN OCLN ODC1 OLFM3 ONECUT1 ORM2 OSBPL8 OSCP1 OSM OTOL1 OTX1 PACRG PAEP PAK4 PARP1 PAWR PAX8 PAX9 PBK PCDH20 PCSK9 PDE10A PDGFB PDHB PDIA3 PDIA6 PDZK1IP1 PECAM1 PELP1 PER1 PF4 PFN1 PGF PGR PHACTR1 PHGDH PHLDA2 PHLPP2 PI4K2A PIF1 PIK3CA PIK3CD PIK3CG PIK3R1 PIK3R3 PIM1 PIM3 PITPNC1 PKD2 PLA2G5 PLA2G6 PLAUR PLIN2 PLK1 PLK4 PML PNKP PNPT1 POLA2 POLE2 POR POSTN POU2F3 PPAN PPM1B PPP1R15A PPP2CA PRDM1 PRDX1 PRKAA1 PRKAA2 PRKAG1 PRKCA PRKCB PRKCE PRKCG PRKCH PRKCQ PRKD1 PRKN PROK1 PROX1 PRPF19 PRR11 PRRX2 PSAT1 PSMA3 PSMA5 PSMA6 PSME2 PTPRJ PTRH2 PTX3 QSOX1 RAB11A RAD21 RAD23B RAD51C RAG1 RAP1GAP RARB RASA1 RASIP1 RASSF10 RB1 RBL1 RBM15 RELA RGS3 RHBDF2 RHEB RLN2 RNF113A ROCK1 ROS1 RPA2 RPL11 RPL8 RPS24 RRAD RTKN2 RXRA RXRG RYBP S100A12 S100A13 S100B SAFB SAMD4A SATB1 SDC4 SDCBP SDHB SEC23A SELP SERINC3 SERPINE1 SERPINF1 SESN2 SESN3 SETD4 SFN SFPQ SGK1 SH3GLB1 SHBG SHQ1 SIGLEC8 SIRPA SIRT3 SIX1 SLC16A4 SLC1A5 SLC22A2 SLC22A5 SLC27A1 SLC27A4 SLC29A1 SLC2A1 SLC2A12 SLC2A2 SLC2A4 SLC2A8 SLC30A7 SLC39A7 SLC3A2 SLC4A2 SLC6A14 SLC7A5 SLC9A1 SLIT2 SLTM SLURP1 SMARCA4 SMPD1 SMURF2 SMYD3 SNAI1 SNAI2 SNIP1 SON SORBS2 SOX8 SPAG5 SPC25 SPHK1 SPINT2 SPOCK1 SRA1 SREBF1 SRMS SRSF10 SRSF3 ST6GAL1 STAT3 STC2 STK11 SUMO2 SUN1 SUV39H1 TAB2 TACC3 TACSTD2 TAOK2 TAOK3 TARDBP TBK1 TCF3 TCF7L1 TDP2 TERF2 TERT TET1 TFRC TGFA TGFB1 TGFBI TGFBR1 TGFBR3 THBS1 THBS2 TICRR TIMM50 TIMP3 TIPE2 TIPE3 TJP3 TLE1 TLK2 TLR2 TLR3 TLR4 TLR7 TLR9 TMEM14A TNC TNFAIP3 TNFRSF10D TNFRSF11B TNFRSF14 TNFRSF18 TNFRSF1B TNFRSF25 TNFRSF9 TNFSF13 TNFSF15 TNFSF8 TONSL TOP2A TOP2B TP63 TP73 TPM1 TPR TRADD TRAF2 TRAF3IP2 TREX1 TRIM11 TRIM25 TRIM27 TRIM31 TRIM32 TRIM36 TRIM38 TRIM59 TRIM6 TRIM69 TRPC1 TRPM4 TRPM8 TRPV4 TSC1 TSC2 TSPAN2 TUBB4B TXN UBA2 UBA6 UBQLN4 UBTD1 UCHL5 UCP1 UFL1 UHRF1 ULBP1 ULK3 UNC13D UNC5A URI1 USF2 USP10 USP20 USP3 USP35 USP4 USP49 UTS2 VAMP3 VASH1 VCAM1 VDAC1 VENTX VIL1 VIM VTCN1 VWF WASF3 WASL WDR41 WDR5 WNK2 WNT7A WTAP XIAP XRCC4 YBX1 ZEB1 ZFP36L2 ZKSCAN3 ZMPSTE24 ZSCAN18
